Paper: PMC8805583
Gene lists read by software from the paper's tables and supplementary files (Rummagene). Names were converted to human gene symbols, whatever the organism studied; row order is not kept.

Column: ADVS-9-2101485-s002.xlsx-H_VS_C-Gene_Symbol
Caption: Supplemental Table 1  Click here for additional data file
Genes (207): C1orf226, FHL2, TIPARP, ATF3, JUN, SRSF6, SERTAD4, EYA3, CYP26B1, UGT2B15, KITLG, FAH, GPER1, JADE2, RUNX2, ZMYND8, METTL25, TUBGCP3, INPP4B, EPHA3, RFX3, SMN1, ELOVL2, FIGN, ZNF365, SOS1, MSI2, GPATCH2, HNRNPH1, PER3, SULF1, CDH18, WRNIP1, ICA1, BPTF, CUL1, CEP104, FOSL2, AFAP1L2, GRAMD1C, SELENOP, CEP128, PIK3R3, GBP2, ATRNL1, CAB39L, ANKRD10, STC2, IFRD1, ADCY9, LATS2, SOX2, TMT1A, SGK1, ZNF703, HIVEP3, SACK1B, DNAJB6, GPCPD1, RHOBTB3, VPS13B, NPAS3, TIMM23B, ANKRD50, PCDH10, OSGIN1, IQCE, LFNG, PLAAT2, SRXN1, ARID5B, ARMC8, VAV3, TMED3, NBPF1, GJA1, IKZF2, TNFRSF21, CIART, ALDH1A3, AKR1C1, TMTC2, CXCR4, TUBE1, ADARB1, WNT2B, DOCK4, SYNPO2, HMOX1, ASPM, PCDH7, DIDO1, DNAJB9, INTS7, MMP16, TRIM16, ERCC4, EIF4G3, PMS1, TNFSF10, KMT5B, ATF7IP, USP45, SHANK2, ANK3, BICD1, PATJ, FGF18, ANKRD18A, PPP1R3C, ASCL1, NBPF20, SLC6A14, MECOM, MBD5, ADCY1, PKIA, PCLO, CFLAR, SLC1A2, PUS10, DIS3L2, ZNF117, DDIT3, ALS2, E2F8, YPEL3, KCNJ8, PGR, GLCE, DDIT4, XYLT1, RUNDC3B, ANKRD44, BMP5, ANKRD36B, TET2, VEGFA, NAIP, ZBTB21, MTHFSD, RASD1, MPPED2, CYP1A1, RGCC, ASXL2, PTGER2, CYP24A1, CHAC1, STXBP5, TPTE, CREB3L2, SLITRK6, GADD45A, TNRC6C, VPS53, KCNJ3, PRLR, MSMB, TRERF1, GPX8, SYTL4, TACC1, ZNF718, VANGL1, MAFF, H2AJ, DUSP4, ZBTB1, ERMAP, LMCD1, JDP2, RIT1, IFIT1, PPP1R10, ADAM2, NR2F2, SLC35F5, SLC16A9, PTK2, ST8SIA4, SH3BP4, CLEC2D, CREG2, ING5, BCL2L11, CYP1B1, GDF15, STYK1, SENP6, RTKN2, SLC7A5, CHPT1, SLC7A11, SMCO4, CFAP44, DGKE, ATP8A1, BHLHE40, MAFB, ARRDC4, PMAIP1, EPHA7, NCOA5, BMPR2, ABCA1, IL1R1
